Paper: PMC6961572
Source: Rummagene, which extracts columns of genes from supplementary tables. Genes are given as human symbols even where the study used another organism, and not in the table's order.

Column: supp_gr.252601.119_Supplemental_Table_S2.xlsx-1_FW_PERs_summary-Unnamed_1
Caption: Supplemental Material
Genes (1249): ABCC1 ABCC10 ABCC11 ABCC12 ABCC2 ABCC3 ABCC4 ABCC5 ABCC6 ACTN1 ACTN2 ACTN3 ACTN4 ACVR1 ACVR1B ACVR1C ACVR2A ACVR2B ACVRL1 AFF1 AFF2 AFF3 AFF4 ALX1 ALX3 AMHR2 ANKK1 ANTXR1 ANTXR2 ANTXRL ANXA11 ANXA7 APLP1 APLP2 APP AQP1 AQP2 AQP4 AQP5 AQP6 AR ARAF ARHGAP10 ARHGAP15 ARHGAP26 ARSA ARSB ARSD ARSF ARSG ARSH ARSI ARSJ ARSL ASCC3 ATAD3A ATAD3B ATL1 ATL2 ATL3 ATP10A ATP10B ATP10D ATP11A ATP11B ATP11C ATP6V0A1 ATP6V0A2 ATP6V0A4 ATP7A ATP7B ATP8A1 ATP8A2 ATP8B1 ATP8B2 ATP8B4 BCL11A BCL11B BDH1 BMPR1A BMPR1B BRAF CABP2 CABP4 CABP5 CACNA1A CACNA1B CACNA1C CACNA1D CACNA1E CACNA1F CACNA1S CALM1 CALM2 CALM3 CALML3 CALML4 CALML5 CALML6 CAMK1G CAMK2A CAMK2B CAMK2D CAMK2G CAMK4 CAMKV CBFA2T2 CBFA2T3 CCND1 CCND2 CCND3 CDC42 CDK12 CDK13 CDK19 CDK8 CDX1 CDX2 CDX4 CFTR CHAT CHD3 CHD4 CHD5 CHL1 CHM CHML CHN1 CHN2 CHRNA1 CHRNA2 CHRNA3 CHRNA4 CHRNA5 CHRNA6 CHRNB1 CHRNB2 CHRNB3 CHRNB4 CHRND CHRNE CHRNG CHST1 CHST2 CHST3 CHST4 CHST5 CHST6 CHST7 CLCN3 CLCN4 CLCN5 CLCN7 CLCNKA CLCNKB CLOCK CNGA1 CNGA2 CNGA3 CNGA4 CNGB3 CNNM2 CNNM3 CNNM4 CNTN1 CNTN2 CNTN3 CNTN4 CNTN5 CNTN6 COL10A1 COL11A1 COL11A2 COL1A1 COL1A2 COL24A1 COL27A1 COL2A1 COL3A1 COL4A1 COL4A2 COL4A3 COL4A4 COL4A5 COL4A6 COL5A1 COL5A2 COL5A3 COL6A1 COL6A2 COL8A1 COL8A2 CPA1 CPA2 CPA3 CPA4 CPA5 CPA6 CPB1 CPB2 CPT1A CPT1B CPT1C CRAT CREBBP CROT CRX CRYAA CRYAB CRYBA1 CRYBA2 CRYBA4 CRYBB1 CRYBB2 CRYBB3 CRYGA CRYGB CRYGC CRYGD CRYGN CRYGS CSF1R CSF3R CSNK2A1 CSNK2A2 CSNK2A3 CTNNB1 CYP11A1 CYP11B1 CYP11B2 CYP24A1 CYP27A1 CYP27B1 DAW1 DBT DEAF1 DES DHRS12 DHRS13 DHRS7 DHRS7B DHRS7C DHRS9 DHX29 DHX30 DHX57 DLST DLX1 DLX2 DLX3 DLX4 DLX5 DLX6 DMBX1 DMD DNAH1 DNAH10 DNAH11 DNAH2 DNAH3 DNAH5 DNAH6 DNAH7 DNAH8 DNAH9 DNAJB1 DNAJB13 DNAJB2 DNAJB4 DNAJB6 DNAJB7 DNASE2 DNASE2B DNM1 DNM1L DNM2 DNM3 DRC11 DRC11L DST DYNC1H1 DZIP1 DZIP1L ECE1 ECE2 ECEL1 EEF2 EFNB1 EFNB2 EFNB3 EFTUD2 EGFR EOMES EP300 EPAS1 EPB41 EPB41L1 EPB41L2 EPB41L3 EPB41L4A EPB41L4B EPB41L5 EPB42 EPCAM EPHA1 EPHA10 EPHA2 EPHA3 EPHA4 EPHA5 EPHA6 EPHA7 EPHA8 EPHB1 EPHB2 EPHB3 EPHB4 EPHB6 EPPK1 ERAS ERBB2 ERBB3 ERBB4 ERG ESR1 ESR2 ESRRA ESRRG EXT1 EXT2 EXTL1 EZH1 EZH2 F10 F13A1 F7 F9 FAM111A FAM111B FARP1 FARP2 FGFR1 FGFR2 FGFR3 FGFR4 FIGN FIGNL1 FLI1 FLNA FLNB FLNC FLT1 FLT3 FLT4 FOXG1 FOXN2 FOXN3 FOXQ1 FRMD7 FSHR FTH1 FTHL17 FTL GABRA1 GABRA2 GABRA3 GABRA4 GABRA5 GABRA6 GABRB1 GABRB2 GABRB3 GABRD GABRE GABRG1 GABRG2 GABRG3 GABRP GABRQ GABRR1 GABRR2 GABRR3 GALNS GAN GATA2 GATA3 GFAP GFPT1 GFPT2 GJA1 GJA10 GJA3 GJA4 GJA5 GJA8 GJA9 GJC1 GJC2 GJD3 GLDN GLRA1 GLRA2 GLRA3 GLRB GLUD1 GLUD2 GNA11 GNA14 GNA15 GNAI1 GNAI2 GNAI3 GNAO1 GNAQ GNAT1 GNAT2 GNAT3 GNAZ GNB1 GNB2 GNB3 GNB4 GNB5 GRIA1 GRIA2 GRIA3 GRIA4 GRID1 GRID2 GRIK1 GRIK2 GRIK3 GRIK4 GRIK5 GRIN2A GRIN2B GRIN2C GRIN2D HCN1 HCN2 HCN3 HECW1 HECW2 HIF1A HIF3A HNRNPA0 HNRNPA1 HNRNPA1L2 HNRNPA2B1 HNRNPA3 HNRNPF HNRNPH1 HNRNPH2 HOXA10 HOXA13 HOXA9 HOXB13 HOXB9 HOXC10 HOXC11 HOXC13 HOXC9 HOXD10 HOXD12 HOXD13 HRAS HSD11B2 HSD17B1 HSD17B2 HSD17B6 HSPA1A HSPA1B HSPA1L HSPA2 HSPA5 HSPA6 HSPA8 HSPA9 HSPB1 HSPB2 HSPB3 HSPB6 HSPB8 HYCC1 HYCC2 IGF1R IGSF10 IL12RB2 IL31RA IL6ST IMPDH1 IMPDH2 INA INPP5B INSR INSRR IRF1 IRF2 IRF3 IRF4 IRF5 IRF6 IRF7 IRF8 IRF9 ISL1 ISL2 ITGB1 ITGB2 ITGB3 ITGB5 ITGB6 ITGB7 ITGB8 ITPR1 ITPR2 ITPR3 IVNS1ABP JAK1 JAK2 JAK3 JUP KCNA1 KCNA10 KCNA2 KCNA3 KCNA4 KCNA5 KCNA6 KCNA7 KCNB1 KCNB2 KCND1 KCND2 KCND3 KCNH1 KCNH2 KCNH3 KCNH4 KCNH5 KCNH6 KCNH7 KCNH8 KCNJ1 KCNJ10 KCNJ11 KCNJ12 KCNJ14 KCNJ15 KCNJ16 KCNJ18 KCNJ2 KCNJ3 KCNJ4 KCNJ5 KCNJ6 KCNJ8 KCNJ9 KCNQ2 KCNQ3 KCNQ5 KDM5A KDM5B KDM5C KDM5D KDR KDSR KEAP1 KEL KIF1A KIF1B KIF2A KIF2B KIF2C KIF5A KIF5B KIF5C KIT KLF1 KLF12 KLF17 KLF2 KLF3 KLF4 KLF5 KLF8 KLHL1 KLHL10 KLHL12 KLHL17 KLHL18 KLHL2 KLHL20 KLHL27 KLHL28 KLHL3 KLHL4 KLHL5 KLHL7 KLHL8 KRAS KRT1 KRT10 KRT12 KRT13 KRT14 KRT15 KRT16 KRT17 KRT19 KRT2 KRT24 KRT25 KRT26 KRT27 KRT28 KRT3 KRT31 KRT32 KRT33A KRT33B KRT34 KRT35 KRT36 KRT37 KRT38 KRT39 KRT4 KRT40 KRT5 KRT6A KRT6B KRT6C KRT7 KRT71 KRT72 KRT73 KRT74 KRT75 KRT76 KRT77 KRT79 KRT8 KRT81 KRT82 KRT83 KRT84 KRT85 KRT86 KSR1 L1CAM LEFTY1 LEFTY2 LHCGR LINGO1 LINGO2 LINGO3 LINGO4 LIPC LIPG LIPH LIPI LMNA LMNB1 LMNB2 LMX1A LMX1B LPL MACF1 MAF MAFB MAP2K1 MAP2K2 MED12 MED12L MED13 MED13L MEF2A MEF2C MEF2D MEIS1 MEIS2 MEIS3 MID1 MID2 MIP MME MMEL1 MMP1 MMP10 MMP12 MMP13 MMP14 MMP15 MMP16 MMP17 MMP20 MMP24 MMP25 MMP27 MMP3 MMP8 MRAS MSX1 MSX2 MTM1 MTMR1 MTMR2 MTMR6 MTMR7 MTMR8 MTMR9 MXRA5 MYC MYCN MYH1 MYH10 MYH11 MYH13 MYH14 MYH15 MYH2 MYH3 MYH4 MYH6 MYH7 MYH7B MYH8 MYH9 MYOC NEFL NEUROD1 NEUROD2 NEUROD4 NEUROD6 NFASC NFIA NFIB NFIC NFIX NFKB1 NFKB2 NKX2-3 NKX2-5 NLRP11 NLRP12 NLRP13 NLRP14 NLRP2 NLRP3 NLRP4 NLRP5 NLRP7 NLRP8 NLRP9 NOD1 NOD2 NOTCH1 NOTCH2 NOTCH3 NPAS2 NPAS3 NR1D1 NR1D2 NR1H2 NR1H3 NR1H4 NR1I2 NR2E1 NR2E3 NR2F1 NR2F2 NR2F6 NR3C1 NR3C2 NR4A1 NR4A2 NR4A3 NR5A1 NR5A2 NR6A1 NRAS NRCAM OCRL OLFM1 OLFM2 OLFM3 OLFM4 OPHN1 OPN1LW OPN1MW OPN1MW2 OPN1SW OPN3 OPN4 OPN5 OTP OTX1 OTX2 P4HB PACS1 PACS2 PAFAH1B1 PAX2 PAX3 PAX4 PAX5 PAX6 PAX7 PAX8 PAX9 PCDH1 PCDH10 PCDH11X PCDH11Y PCDH17 PCDH18 PCDH19 PCDH8 PCDH9 PDE3A PDE3B PDE4A PDE4B PDE4C PDE4D PDGFRA PDGFRB PDIA2 PDIA3 PDILT PDYN PDZD7 PENK PGR PHEX PHKA1 PHKA2 PHKB PHOX2A PHOX2B PIK3CA PIK3CB PIK3CD PIK3CG PIK3R1 PIK3R2 PKNOX1 PKNOX2 PKP1 PKP2 PKP3 PLA1A PNLIP PNLIPRP1 PNLIPRP3 POC1A POC1B POLH POLI POSTN POU1F1 POU3F4 PPARA PPARD PPARG PPP2R1A PPP2R1B PPP2R5A PPP2R5B PPP2R5C PPP2R5D PPP2R5E PROC PROZ PRPF4 PRPH PRPH2 PTDSS1 PTDSS2 PTK2 PTK2B PTPN11 PTPN3 PTPN4 PTPN6 RAB18 RAB33A RAB33B RAB35 RAC1 RAC2 RAC3 RAF1 RAI1 RALA RALB RARA RARB RARG RASL11A RASL11B RASL12 RAX RBPJ RBPJL RDH11 RDH12 RDH13 RDH14 RDH16 RDH5 RDH8 REEP2 REEP3 REEP4 RERG RERGL RHBDF1 RHBDF2 RHEB RHEBL1 RHO RHOG RHOH RHOJ RHOQ RHOU RHOV RIPK4 RNF128 RNF13 RNF130 RNF133 RNF149 RNF150 RNF167 ROM1 RORA RP1 RP1L1 RPS6KA1 RPS6KA2 RPS6KA3 RPS6KA4 RPS6KA5 RPS6KA6 RRAS RRAS2 RRH RSPO1 RSPO2 RSPO3 RSPO4 RUNX1 RUNX1T1 RUNX2 RXRA RXRB RXRG RYR1 RYR2 RYR3 SATB1 SATB2 SCN10A SCN11A SCN1A SCN2A SCN3A SCN4A SCN5A SCN7A SCN8A SCN9A SCNN1A SCNN1B SCNN1D SCNN1G SDR9C7 SERPINA1 SERPINA10 SERPINA11 SERPINA12 SERPINA3 SERPINA4 SERPINA5 SERPINA6 SERPINA7 SERPINA9 SERPINB1 SERPINB10 SERPINB12 SERPINB13 SERPINB2 SERPINB3 SERPINB4 SERPINB5 SERPINB6 SERPINB7 SERPINB8 SERPINB9 SERPINC1 SERPIND1 SERPINE1 SERPINE2 SERPINE3 SERPINI1 SERPINI2 SFN SGCA SGCE SH2D1A SH2D1B SHOX2 SIM1 SIM2 SKIC8 SLC26A1 SLC26A2 SLC26A3 SLC26A4 SLC26A5 SLC26A6 SLC26A7 SLC26A8 SLC26A9 SLC4A1 SLC4A10 SLC4A4 SLC4A5 SLC4A7 SLC4A8 SLC4A9 SLC5A1 SLC5A10 SLC5A11 SLC5A12 SLC5A2 SLC5A3 SLC5A4 SLC5A5 SLC5A6 SLC5A8 SLC5A9 SLC6A1 SLC6A11 SLC6A12 SLC6A13 SLC6A14 SLC6A2 SLC6A3 SLC6A4 SLC6A5 SLC6A6 SLC6A7 SLC6A8 SLC6A9 SLC9A1 SLC9A2 SLC9A3 SLC9A4 SLC9A5 SLCO1A2 SLCO1B1 SLCO1B3 SLCO1C1 SLCO2A1 SLCO2B1 SLCO3A1 SLCO4A1 SLCO4C1 SLCO5A1 SLCO6A1 SLFN11 SLFN13 SLFN14 SLFN5 SMARCA2 SMARCA4 SMARCC1 SMARCC2 SMTN SMU1 SNCA SNCB SNCG SNRNP200 SNRNP40 SNRPA SNRPB2 SOS1 SOS2 SOX1 SOX10 SOX11 SOX17 SOX4 SOX7 SOX8 SOX9 SPAST SPECC1 SPECC1L SPTA1 SPTAN1 SPTB SPTBN1 SPTBN2 SPTBN4 SPTLC2 SPTLC3 STAG1 STAG2 STAG3 STAT1 STAT2 STAT3 STAT4 STAT5A STAT5B STAT6 STS SYT1 SYT2 SYT5 SYT8 TACSTD2 TBL1X TBL1XR1 TBL1Y TBR1 TBX1 TBX18 TBX19 TBX20 TBX22 TBX4 TBX5 TBX6 TBXT TCF20 TCIRG1 TFAP2A TFAP2B TFAP2C TFAP2D TFAP2E TGFBI TGFBR1 TGFBR2 TGM1 TGM2 TGM3 TGM4 TGM5 TGM6 TGM7 THRB TMTC1 TMTC3 TNFRSF1A TNFRSF25 TNNC1 TNNC2 TNNI1 TNNI2 TNNI3 TNNT1 TNNT2 TNNT3 TP63 TP73 TRIM36 TRIM46 TRIM67 TRIM9 TRPC1 TRPC3 TRPC6 TRPC7 TRPM1 TRPM2 TRPM3 TRPM6 TRPM7 TRPV1 TRPV2 TRPV3 TRPV4 TSHR TUBB TUBB1 TUBB2A TUBB2B TUBB3 TUBB4A TUBB4B TUBB6 TUBB8 TUBE1 TYK2 UBR1 UBR2 UBR3 USH1C UTRN VAMP1 VAMP2 VAMP3 VAMP4 VAMP8 VDR VIM WAS WASL WDR38 WDR5 WDR5B WNT1 WNT11 WNT16 WNT2 WNT2B WNT3 WNT3A WNT4 WNT5A WNT5B WNT6 WNT7A WNT7B YWHAB YWHAE YWHAG YWHAH YWHAQ YWHAZ ZEB1 ZEB2 ZIC1 ZIC2 ZIC3 ZMIZ1 ZMIZ2 ZNF410 ZSWIM4 ZSWIM5 ZSWIM6

Column: supp_gr.252601.119_Supplemental_Table_S2.xlsx-2_GW_PERs_summary-Unnamed_1
Caption: Supplemental Material
Genes (215): ACTN2 ACVR1 AFF4 AIRE ALDH1A2 ANKRD11 APP ATAD3A ATN1 ATOH7 ATP7A ATRX AUTS2 BCL11A BPNT2 BRAF C4B CACNA1E CCND2 CDC73 CDHR1 CDKL5 CEP120 CHD3 CHN1 CHRNB1 CLPP CNNM4 COCH COL10A1 COL6A3 COPA CREBBP CSF1R CTNNB1 CUL3 DCTN1 DHX30 DMD DNAJB6 DNAJC21 DSE DSPP EGR2 EIF2AK3 EPAS1 ERF EXT1 FAM111B FGA FGFR3 FLI1 FLNA FLNB FLNC FLT3 FLT4 FOXC1 FOXC2 FOXF1 FOXL2 FTO GABRB2 GAN GATA3 GATA6 GFAP GFER GLDN GLRA1 GLUD1 GNAI3 GRIA4 GRIN2A HCN4 HECW2 HNRNPA1 HOXA13 HOXB13 HYCC1 IFNGR1 IGSF10 INF2 ITGB3 ITPR1 KAT6A KCNB1 KCNQ3 KIF1A KIF22 KIF2A KIF5A KITLG KLF1 KMT2A KRT1 KRT10 KRT12 KRT13 KRT14 KRT16 KRT17 KRT2 KRT5 KRT6A KRT6C KRT86 KRT9 LMX1B LZTR1 MAFB MAP2K2 MCOLN1 MED13 MED13L MEF2C MEIS2 MET MFSD2A MMAB MMP13 MNX1 MYC NEUROD2 NFE2L2 NFKB2 NFKBIA NIPBL NKX2-5 NLRP3 NOD2 NTRK2 OFD1 OSMR PACS2 PAX3 PAX6 PAX8 PAX9 PDE3A PDE4D PDGFRA PDYN PGAP3 PHKA2 PPP2R1A PPP2R5D PRPF3 PRPF8 PRSS1 PTDSS1 RAC3 RAF1 RASA1 RAX RBM20 RBPJ RERE RHBDF2 RHOBTB2 RNF13 RNF6 RP1L1 RPGRIP1 RUNX1 RUNX2 RYR1 SASH1 SATB2 SCNN1B SDHAF1 SETBP1 SH2B3 SH3TC2 SHOX SKI SLC4A1 SLFN14 SMARCA2 SMARCC2 SMCHD1 SNRNP200 SNRPA SOX10 SOX9 SPAST SPECC1L SPINT2 SPTA1 SPTLC2 SYT1 SYT2 TBL1X TBXAS1 TCOF1 TEK TGFB1 TGFBI TGM2 THRB TINF2 TNFRSF11A TNNI2 TP63 TRIO TRPS1 TRRAP UBIAD1 UBR1 VAMP2 WNK4 YWHAG ZBTB20 ZMIZ1 ZSWIM6

Column: supp_gr.252601.119_Supplemental_Table_S2.xlsx-3_FW_PERs_in_BED_format-Unnamed_4
Caption: Supplemental Material
Genes (1239): ABCC1 ABCC10 ABCC11 ABCC12 ABCC2 ABCC3 ABCC4 ABCC5 ABCC6 ACTN1 ACTN2 ACTN3 ACTN4 ACVR1 ACVR1B ACVR1C ACVR2A ACVR2B ACVRL1 AFF1 AFF2 AFF3 AFF4 ALX1 ALX3 AMHR2 ANKK1 ANTXR1 ANTXR2 ANTXRL ANXA11 ANXA7 APLP1 APLP2 APP AQP1 AQP2 AQP4 AQP5 AQP6 AR ARAF ARHGAP10 ARHGAP15 ARHGAP26 ARSA ARSB ARSD ARSF ARSG ARSH ARSI ARSJ ARSL ASCC3 ATAD3A ATAD3B ATL1 ATL2 ATL3 ATP10A ATP10B ATP10D ATP11A ATP11B ATP11C ATP6V0A1 ATP6V0A2 ATP6V0A4 ATP7A ATP7B ATP8A1 ATP8A2 ATP8B1 ATP8B2 ATP8B4 BCL11A BCL11B BDH1 BMPR1A BMPR1B BRAF CABP2 CABP4 CABP5 CACNA1A CACNA1B CACNA1C CACNA1D CACNA1E CACNA1F CACNA1S CALM1 CALM2 CALM3 CALML3 CALML4 CALML5 CALML6 CAMK1G CAMK2A CAMK2B CAMK2D CAMK2G CAMK4 CAMKV CBFA2T2 CBFA2T3 CCND1 CCND2 CCND3 CDC42 CDK12 CDK13 CDK19 CDK8 CDX1 CDX2 CDX4 CFTR CHAT CHD3 CHD4 CHD5 CHL1 CHM CHML CHN1 CHN2 CHRNA1 CHRNA2 CHRNA3 CHRNA4 CHRNA5 CHRNA6 CHRNB1 CHRNB2 CHRNB3 CHRNB4 CHRND CHRNE CHRNG CHST1 CHST2 CHST3 CHST4 CHST5 CHST6 CHST7 CLCN3 CLCN4 CLCN5 CLCN7 CLCNKA CLCNKB CLOCK CNGA1 CNGA2 CNGA3 CNGA4 CNGB3 CNNM2 CNNM3 CNNM4 CNTN1 CNTN2 CNTN3 CNTN4 CNTN5 CNTN6 COL10A1 COL11A1 COL11A2 COL1A1 COL1A2 COL24A1 COL27A1 COL2A1 COL3A1 COL4A1 COL4A2 COL4A3 COL4A4 COL4A5 COL4A6 COL5A1 COL5A2 COL5A3 COL6A1 COL6A2 COL8A1 COL8A2 CPA1 CPA2 CPA3 CPA4 CPA5 CPA6 CPB1 CPB2 CPT1A CPT1B CPT1C CRAT CREBBP CROT CRX CRYAA CRYAB CRYBA1 CRYBA2 CRYBA4 CRYBB1 CRYBB2 CRYBB3 CRYGA CRYGB CRYGC CRYGD CRYGN CRYGS CSF1R CSF3R CSNK2A1 CSNK2A2 CSNK2A3 CTNNB1 CYP11A1 CYP11B1 CYP11B2 CYP24A1 CYP27A1 CYP27B1 DAW1 DBT DEAF1 DES DHRS12 DHRS13 DHRS7 DHRS7B DHRS7C DHX29 DHX30 DHX57 DLST DLX1 DLX2 DLX3 DLX4 DLX5 DLX6 DMBX1 DMD DNAH1 DNAH10 DNAH11 DNAH2 DNAH3 DNAH5 DNAH6 DNAH7 DNAH8 DNAH9 DNAJB1 DNAJB13 DNAJB2 DNAJB4 DNAJB6 DNAJB7 DNASE2 DNASE2B DNM1 DNM1L DNM2 DNM3 DRC11 DRC11L DYNC1H1 DZIP1 DZIP1L ECE1 ECE2 ECEL1 EEF2 EFNB1 EFNB2 EFNB3 EFTUD2 EGFR EOMES EP300 EPAS1 EPB41 EPB41L1 EPB41L2 EPB41L3 EPB41L4A EPB41L4B EPB41L5 EPB42 EPCAM EPHA1 EPHA10 EPHA2 EPHA3 EPHA4 EPHA5 EPHA6 EPHA7 EPHA8 EPHB1 EPHB2 EPHB3 EPHB4 ERAS ERBB2 ERBB3 ERBB4 ERG ESR1 ESR2 ESRRA ESRRG EXT1 EXT2 EXTL1 EZH1 EZH2 F10 F13A1 F7 F9 FAM111A FAM111B FARP1 FARP2 FGFR1 FGFR2 FGFR3 FGFR4 FIGN FIGNL1 FLI1 FLNA FLNB FLNC FLT1 FLT3 FLT4 FOXG1 FOXN2 FOXN3 FRMD7 FSHR FTH1 FTHL17 FTL GABRA1 GABRA2 GABRA3 GABRA4 GABRA5 GABRA6 GABRB1 GABRB2 GABRB3 GABRD GABRE GABRG1 GABRG2 GABRG3 GABRP GABRQ GABRR1 GABRR2 GABRR3 GALNS GAN GATA2 GATA3 GFAP GFPT1 GFPT2 GJA1 GJA10 GJA3 GJA4 GJA5 GJA8 GJA9 GJC1 GJC2 GJD3 GLDN GLRA1 GLRA2 GLRA3 GLRB GLUD1 GLUD2 GNA11 GNA14 GNA15 GNAI1 GNAI2 GNAI3 GNAO1 GNAQ GNAT1 GNAT2 GNAT3 GNAZ GNB1 GNB2 GNB3 GNB4 GNB5 GRIA1 GRIA2 GRIA3 GRIA4 GRID1 GRID2 GRIK1 GRIK2 GRIK3 GRIK4 GRIK5 GRIN2A GRIN2B GRIN2C GRIN2D HCN1 HCN2 HCN3 HECW1 HECW2 HIF1A HIF3A HNRNPA0 HNRNPA1 HNRNPA1L2 HNRNPA2B1 HNRNPA3 HNRNPF HNRNPH1 HNRNPH2 HOXA10 HOXA13 HOXA9 HOXB13 HOXB9 HOXC10 HOXC11 HOXC13 HOXC9 HOXD10 HOXD12 HOXD13 HRAS HSD11B2 HSD17B1 HSD17B2 HSD17B6 HSPA1A HSPA1B HSPA1L HSPA2 HSPA5 HSPA6 HSPA8 HSPA9 HSPB1 HSPB2 HSPB3 HSPB6 HSPB8 HYCC1 HYCC2 IGF1R IGSF10 IL12RB2 IL31RA IL6ST IMPDH1 IMPDH2 INA INPP5B INSR INSRR IRF1 IRF2 IRF3 IRF4 IRF5 IRF6 IRF7 IRF8 IRF9 ISL1 ISL2 ITGB1 ITGB2 ITGB3 ITGB5 ITGB6 ITGB7 ITGB8 ITPR1 ITPR2 ITPR3 IVNS1ABP JAK1 JAK2 JAK3 JUP KCNA1 KCNA10 KCNA2 KCNA4 KCNA5 KCNA6 KCNA7 KCNB1 KCNB2 KCND1 KCND2 KCND3 KCNH1 KCNH2 KCNH3 KCNH4 KCNH5 KCNH6 KCNH7 KCNH8 KCNJ1 KCNJ10 KCNJ11 KCNJ12 KCNJ14 KCNJ15 KCNJ16 KCNJ2 KCNJ3 KCNJ4 KCNJ5 KCNJ6 KCNJ8 KCNJ9 KCNQ2 KCNQ3 KCNQ5 KDM5A KDM5B KDM5C KDM5D KDR KDSR KEAP1 KEL KIF1A KIF1B KIF2A KIF2B KIF2C KIF5A KIF5B KIF5C KIT KLF1 KLF12 KLF17 KLF2 KLF3 KLF4 KLF5 KLF8 KLHL1 KLHL10 KLHL12 KLHL17 KLHL18 KLHL2 KLHL20 KLHL27 KLHL3 KLHL4 KLHL5 KLHL7 KLHL8 KRAS KRT1 KRT10 KRT12 KRT13 KRT14 KRT15 KRT16 KRT17 KRT19 KRT2 KRT24 KRT25 KRT26 KRT27 KRT28 KRT3 KRT31 KRT32 KRT33A KRT33B KRT34 KRT35 KRT36 KRT37 KRT38 KRT39 KRT4 KRT40 KRT5 KRT6A KRT6B KRT6C KRT7 KRT71 KRT72 KRT73 KRT74 KRT75 KRT76 KRT77 KRT79 KRT8 KRT81 KRT82 KRT83 KRT84 KRT85 KRT86 KSR1 L1CAM LEFTY1 LEFTY2 LHCGR LINGO1 LINGO2 LINGO3 LINGO4 LIPC LIPG LIPH LIPI LMNA LMNB1 LMNB2 LMX1A LMX1B LPL MACF1 MAF MAFB MAP2K1 MAP2K2 MED12 MED12L MED13 MED13L MEF2A MEF2C MEF2D MEIS1 MEIS2 MEIS3 MID1 MID2 MIP MME MMEL1 MMP1 MMP10 MMP12 MMP13 MMP14 MMP15 MMP16 MMP17 MMP20 MMP24 MMP25 MMP27 MMP3 MMP8 MRAS MSX1 MSX2 MTM1 MTMR1 MTMR2 MTMR6 MTMR7 MTMR8 MTMR9 MXRA5 MYC MYCN MYH1 MYH10 MYH11 MYH13 MYH14 MYH15 MYH2 MYH3 MYH4 MYH6 MYH7 MYH7B MYH8 MYH9 MYOC NEFL NEUROD1 NEUROD2 NEUROD4 NEUROD6 NFASC NFIA NFIB NFIC NFIX NFKB1 NFKB2 NKX2-3 NKX2-5 NLRP11 NLRP12 NLRP13 NLRP14 NLRP2 NLRP3 NLRP4 NLRP5 NLRP7 NLRP8 NLRP9 NOD1 NOD2 NOTCH1 NOTCH2 NOTCH3 NPAS2 NPAS3 NR1D1 NR1D2 NR1H2 NR1H3 NR1H4 NR1I2 NR2E1 NR2E3 NR2F1 NR2F2 NR2F6 NR3C1 NR3C2 NR4A1 NR4A2 NR4A3 NR5A1 NR5A2 NR6A1 NRAS NRCAM OCRL OLFM1 OLFM2 OLFM3 OLFM4 OPHN1 OPN1LW OPN1MW OPN1MW2 OPN1SW OPN3 OPN4 OPN5 OTP OTX1 OTX2 P4HB PACS1 PACS2 PAFAH1B1 PAX2 PAX3 PAX4 PAX5 PAX6 PAX7 PAX8 PAX9 PCDH1 PCDH10 PCDH11X PCDH11Y PCDH17 PCDH18 PCDH19 PCDH8 PCDH9 PDE3A PDE3B PDE4A PDE4B PDE4C PDE4D PDGFRA PDGFRB PDIA2 PDIA3 PDILT PDYN PDZD7 PENK PGR PHEX PHKA1 PHKA2 PHKB PHOX2A PHOX2B PIK3CA PIK3CB PIK3CD PIK3CG PIK3R1 PIK3R2 PKNOX1 PKNOX2 PKP1 PKP2 PKP3 PLA1A PNLIP PNLIPRP1 PNLIPRP3 POC1A POC1B POLH POLI POSTN POU1F1 POU3F4 PPARA PPARD PPARG PPP2R1A PPP2R1B PPP2R5A PPP2R5B PPP2R5C PPP2R5D PPP2R5E PROC PROZ PRPF4 PRPH PRPH2 PTDSS1 PTDSS2 PTK2 PTK2B PTPN11 PTPN3 PTPN4 PTPN6 RAB18 RAB33A RAB33B RAB35 RAC1 RAC2 RAC3 RAF1 RAI1 RALA RALB RARA RARB RARG RASL11A RASL11B RASL12 RAX RBPJ RBPJL RDH11 RDH12 RDH13 RDH14 RDH16 RDH5 RDH8 REEP2 REEP3 REEP4 RERG RERGL RHBDF1 RHBDF2 RHEB RHEBL1 RHO RHOG RHOH RHOJ RHOQ RHOU RHOV RIPK4 RNF128 RNF13 RNF130 RNF133 RNF149 RNF150 RNF167 ROM1 RORA RP1 RP1L1 RPS6KA1 RPS6KA2 RPS6KA3 RPS6KA4 RPS6KA5 RPS6KA6 RRAS RRAS2 RRH RSPO1 RSPO2 RSPO3 RSPO4 RUNX1 RUNX1T1 RUNX2 RXRA RXRB RXRG RYR1 RYR2 RYR3 SATB1 SATB2 SCN10A SCN11A SCN1A SCN2A SCN3A SCN4A SCN5A SCN7A SCN8A SCN9A SCNN1A SCNN1B SCNN1D SCNN1G SDR9C7 SERPINA1 SERPINA10 SERPINA11 SERPINA12 SERPINA3 SERPINA4 SERPINA5 SERPINA6 SERPINA7 SERPINA9 SERPINB1 SERPINB10 SERPINB12 SERPINB2 SERPINB3 SERPINB4 SERPINB5 SERPINB7 SERPINB8 SERPINB9 SERPINC1 SERPIND1 SERPINE1 SERPINE2 SERPINE3 SERPINI1 SERPINI2 SFN SGCA SGCE SH2D1A SH2D1B SHOX2 SIM1 SIM2 SKIC8 SLC26A1 SLC26A2 SLC26A3 SLC26A4 SLC26A5 SLC26A6 SLC26A7 SLC26A8 SLC26A9 SLC4A1 SLC4A10 SLC4A4 SLC4A5 SLC4A7 SLC4A8 SLC4A9 SLC5A1 SLC5A10 SLC5A11 SLC5A12 SLC5A2 SLC5A3 SLC5A4 SLC5A5 SLC5A6 SLC5A8 SLC5A9 SLC6A1 SLC6A11 SLC6A12 SLC6A13 SLC6A14 SLC6A2 SLC6A3 SLC6A4 SLC6A5 SLC6A6 SLC6A7 SLC6A8 SLC6A9 SLC9A1 SLC9A2 SLC9A3 SLC9A4 SLC9A5 SLCO1A2 SLCO1B1 SLCO1B3 SLCO1C1 SLCO2A1 SLCO2B1 SLCO3A1 SLCO4A1 SLCO4C1 SLCO5A1 SLCO6A1 SLFN11 SLFN13 SLFN14 SLFN5 SMARCA2 SMARCA4 SMARCC1 SMARCC2 SMTN SMU1 SNCA SNCB SNCG SNRNP200 SNRNP40 SNRPA SNRPB2 SOS1 SOS2 SOX1 SOX10 SOX11 SOX17 SOX4 SOX7 SOX8 SOX9 SPAST SPECC1 SPECC1L SPTA1 SPTAN1 SPTB SPTBN1 SPTBN2 SPTBN4 SPTLC2 SPTLC3 STAG1 STAG2 STAG3 STAT1 STAT2 STAT3 STAT4 STAT5A STAT5B STAT6 STS SYT1 SYT2 SYT5 SYT8 TACSTD2 TBL1X TBL1XR1 TBL1Y TBR1 TBX1 TBX18 TBX19 TBX20 TBX22 TBX4 TBX5 TBX6 TBXT TCF20 TCIRG1 TFAP2A TFAP2B TFAP2C TFAP2D TFAP2E TGFBI TGFBR1 TGFBR2 TGM1 TGM2 TGM3 TGM4 TGM5 TGM6 TGM7 THRB TMTC1 TMTC3 TNFRSF1A TNFRSF25 TNNC1 TNNC2 TNNI1 TNNI2 TNNI3 TNNT1 TNNT2 TNNT3 TP63 TP73 TRIM36 TRIM46 TRIM67 TRIM9 TRPC1 TRPC3 TRPC6 TRPC7 TRPM1 TRPM2 TRPM3 TRPM6 TRPM7 TRPV1 TRPV2 TRPV3 TRPV4 TSHR TUBB TUBB1 TUBB2A TUBB2B TUBB3 TUBB4A TUBB4B TUBB6 TUBB8 TUBE1 TYK2 UBR1 UBR2 UBR3 USH1C UTRN VAMP1 VAMP2 VAMP3 VAMP4 VAMP8 VDR VIM WAS WASL WDR38 WDR5 WDR5B WNT1 WNT11 WNT16 WNT2 WNT2B WNT3 WNT3A WNT4 WNT5A WNT5B WNT6 WNT7A WNT7B YWHAB YWHAE YWHAG YWHAH YWHAQ YWHAZ ZEB1 ZEB2 ZIC1 ZIC2 ZIC3 ZMIZ1 ZMIZ2 ZNF410 ZSWIM4 ZSWIM5 ZSWIM6

Column: supp_gr.252601.119_Supplemental_Table_S2.xlsx-4_GW_PERs_in_BED_format-Unnamed_4
Caption: Supplemental Material
Genes (214): ACTN2 ACVR1 AFF4 AIRE ALDH1A2 ANKRD11 APP ATAD3A ATN1 ATOH7 ATP7A ATRX AUTS2 BCL11A BPNT2 BRAF C4B CACNA1E CCND2 CDC73 CDHR1 CDKL5 CEP120 CHD3 CHN1 CHRNB1 CLPP CNNM4 COCH COL10A1 COL6A3 COPA CREBBP CSF1R CTNNB1 CUL3 DCTN1 DHX30 DMD DNAJB6 DNAJC21 DSE DSPP EGR2 EIF2AK3 EPAS1 ERF EXT1 FAM111B FGA FGFR3 FLI1 FLNA FLNB FLNC FLT3 FLT4 FOXC1 FOXC2 FOXF1 FOXL2 FTO GABRB2 GAN GATA3 GATA6 GFAP GFER GLDN GLRA1 GLUD1 GNAI3 GRIA4 GRIN2A HCN4 HECW2 HNRNPA1 HOXA13 HOXB13 HYCC1 IFNGR1 IGSF10 INF2 ITGB3 ITPR1 KAT6A KCNB1 KCNQ3 KIF1A KIF22 KIF2A KIF5A KITLG KLF1 KMT2A KRT1 KRT10 KRT12 KRT13 KRT14 KRT16 KRT17 KRT2 KRT5 KRT6A KRT6C KRT86 KRT9 LMX1B LZTR1 MAFB MAP2K2 MCOLN1 MED13 MED13L MEF2C MEIS2 MET MFSD2A MMAB MMP13 MNX1 MYC NEUROD2 NFE2L2 NFKB2 NFKBIA NIPBL NKX2-5 NLRP3 NOD2 NTRK2 OFD1 OSMR PACS2 PAX3 PAX6 PAX8 PAX9 PDE3A PDE4D PDGFRA PDYN PGAP3 PHKA2 PPP2R1A PPP2R5D PRPF3 PRPF8 PRSS1 PTDSS1 RAC3 RAF1 RASA1 RAX RBM20 RBPJ RERE RHBDF2 RHOBTB2 RNF13 RNF6 RP1L1 RPGRIP1 RUNX1 RUNX2 RYR1 SASH1 SATB2 SCNN1B SDHAF1 SETBP1 SH2B3 SH3TC2 SHOX SKI SLC4A1 SLFN14 SMARCA2 SMARCC2 SMCHD1 SNRNP200 SNRPA SOX10 SOX9 SPAST SPECC1L SPINT2 SPTA1 SPTLC2 SYT1 SYT2 TBL1X TBXAS1 TCOF1 TEK TGFBI TGM2 THRB TINF2 TNFRSF11A TNNI2 TP63 TRIO TRPS1 TRRAP UBIAD1 UBR1 VAMP2 WNK4 YWHAG ZBTB20 ZMIZ1 ZSWIM6

Column: supp_gr.252601.119_Supplemental_Table_S2.xlsx-5_Genes_with_FW_and_GW_PERs-Unnamed_1
Caption: Supplemental Material
Genes (131): ACTN2 ACVR1 AFF4 APP ATAD3A ATP7A BCL11A BRAF CACNA1E CCND2 CHD3 CHN1 CHRNB1 CNNM4 COL10A1 CREBBP CSF1R CTNNB1 DHX30 DMD DNAJB6 EPAS1 EXT1 FAM111B FGFR3 FLI1 FLNA FLNB FLNC FLT3 FLT4 GABRB2 GAN GATA3 GFAP GLDN GLRA1 GLUD1 GNAI3 GRIA4 GRIN2A HECW2 HNRNPA1 HOXA13 HOXB13 HYCC1 IGSF10 ITGB3 ITPR1 KCNB1 KCNQ3 KIF1A KIF2A KIF5A KLF1 KRT1 KRT10 KRT12 KRT13 KRT14 KRT16 KRT17 KRT2 KRT5 KRT6A KRT6C KRT86 LMX1B MAFB MAP2K2 MED13 MED13L MEF2C MEIS2 MMP13 MYC NEUROD2 NFKB2 NKX2-5 NLRP3 NOD2 PACS2 PAX3 PAX6 PAX8 PAX9 PDE3A PDE4D PDGFRA PDYN PHKA2 PPP2R1A PPP2R5D PTDSS1 RAC3 RAF1 RAX RBPJ RHBDF2 RNF13 RP1L1 RUNX1 RUNX2 RYR1 SATB2 SCNN1B SLC4A1 SLFN14 SMARCA2 SMARCC2 SNRNP200 SNRPA SOX10 SOX9 SPAST SPECC1L SPTA1 SPTLC2 SYT1 SYT2 TBL1X TGFBI TGM2 THRB TNNI2 TP63 UBR1 VAMP2 YWHAG ZMIZ1 ZSWIM6
